Source: Rummagene, which extracts columns of genes from supplementary tables. Genes are given as human symbols even where the study used another organism, and not in the table's order.

Genes (6): CYP2B6, CYP3A4, CYP2C19, CYP1A2, CYP2C9, CYP2E1
Column: fphar-12-681477.nxml--Apigenin_metabolizer
Caption: **Table 2**  Apigenin as a substrate for phase I CYP enzymes. Based on studies looking at the induction or inhibition of luteolin production (a primary metabolite of free apigenin), data suggests that apigenin metabolism is induced by CYP1A and CYP2B enzymes, and inhibited by CYP2E1, CYP3A, CYP2B, CYP2C9 (Breinholt et al., 2002; Gradolatto et al., 2004). If these effects are corroborated in vivo, drug interactions involving medications that induce or inhibit these CYP enzymes would lead to increased apigenin metabolism (and lower plasma levels), or decreased metabolism (and increased plasma levels), respectivelyCYP1A2CYP2B6CYP2C9CYP2C19CYP2E1CYP3A4

Paper: PMC8167032
